Paper: PMC4296683
Source: Rummagene, which extracts columns of genes from supplementary tables. Genes are given as human symbols even where the study used another organism, and not in the table's order.

Column: 12876_2014_Article_221.nxml--Unnamed_0
Caption: The mutational profile of all the specimens is summarized in Table **2**  Mutation rates in different macroscopic subtypes of colorectal neoplasmsKRASBRAFPIK3CAAKTEGFRHER2
Genes (6): EGFR PIK3CA AKT1 BRAF ERBB2 KRAS
